Paper: PMC8792103
Source: Rummagene, which extracts columns of genes from supplementary tables. Genes are given as human symbols even where the study used another organism, and not in the table's order.

Column: mmc2.xls-Supplemental_Table_1-Unnamed_0; mmc2.xls-Supplemental_Table_1-Unnamed_5
Caption: in activation-, function-, and exhaustion-associated gene expression among the three CAR8 groups (Figure 5A; **Table S1**)  Data S1. Tables S1–S5
Genes (59): CD7 VIM CTSC HLA-DRB1 ID2 JUNB S100A6 PRF1 HCST JAK1 FOXP3 HSPE1 ARPC2 ATP1B3 ANXA1 HSPA1A HLA-DPA1 FTH1 GZMA ACTG1 IL2RB PRDX6 EZR SCX GNLY CKLF ITGB1 ZFP36L2 RPS16 RPLP1 SRSF2 ACP5 HOPX AHI1 LMNA LGALS1 HSPH1 S100A11 RBPJ RPLP0 RPL36AL TNFSF13B SPOCK2 MYL12A PFN1 CLEC2B TAGLN2 CCL5 CLIC1 UBC HSP90AB1 HSP90AA1 NCOR2 LGALS3 CXCR4 LCP1 RPL9 TNFRSF18 CD63

Column: mmc2.xls-Supplemental_Table_1-Unnamed_4
Caption: in activation-, function-, and exhaustion-associated gene expression among the three CAR8 groups (Figure 5A; **Table S1**)  Data S1. Tables S1–S5
Genes (59): AHI1 UBC PFN1 RBPJ ID2 SCX EZR ID1 ITGB1 HSPE1 RPLP1 IL2RB VIM ARPC2 FTH1 PRDX6 HLA-DRB1 MYL12A FOXP3 CLIC1 HLA-DPA1 RPL36AL CD63 CLEC2B S100A6 CXCR4 HSP90AA1 SRSF2 CKLF ACP5 LGALS3 ANXA1 TNFSF13B GNLY RPS16 CTSC TNFRSF18 ZFP36L2 CD7 GZMA JUNB SPOCK2 RPL9 S100A11 TAGLN2 ACTG1 RPLP0 HSPA1A HSPH1 LMNA PRF1 ATP1B3 LCP1 JAK1 LGALS1 HSP90AB1 CCL5 HCST HOPX

Column: mmc2.xls-Supplemental_Table_2-Gene
Caption: in activation-, function-, and exhaustion-associated gene expression among the three CAR8 groups (Figure 5A; **Table S1**)  Data S1. Tables S1–S5
Genes (821): TUBA1B CCL3 PBX4 EIF3I LEPROTL1 CCDC6 CD4 SSR2 VSIR NR4A3 CD2 COX5B CCNH ORAI1 EIF3H LSM3 TKT ANKRD11 SOD2 TXNRD1 JUND DNAJB1 RHOC AIF1 YBX1 RPL23A TRPS1 CD8B S100A6 DDIT3 CCDC12 SNX9 HMGB1 EIF2S2 ZC3H15 LGALS1 CALM2 HSP90B1 ITM2A NIBAN1 ARAP2 RPS11 CCDC50 SNRPE NCF4 CUEDC2 ZNF282 KRT7 RAN ZC3H12D PSMB8 GPRIN3 ISG20 RPL30 EIF3M GNPTAB RPL7 ITM2C METRN CCSER2 PBXIP1 CTSL PRDX5 ANP32E BOD1L1 TXNL1 RGS1 PSMD12 MAST4 CD38 RAP1A SELENOH KDELR2 RPL23 HNRNPH1 TXNDC17 AHNAK COMMD6 BAX GH1 TARS3 STK4 SLC2A3 MSI2 RPS18 PHPT1 MARCKSL1 TNFRSF18 SERBP1 HERC1 RIF1 CSNK1G3 FKBP11 CKS2 HSP90AA1 BIRC3 UQCC2 PRMT9 TAPBP PPP1R16B RPS26 FAM107B CFLAR RPL15 CHORDC1 NAA10 CTSD PGLS ITGAX PDIA3 TMEM14B NDUFB2 KMT2A ARGLU1 CALR RPS10 TWIST1 CD8A IL2RB ANKRD12 CAPG XCL2 EGR1 BCAS4 POLR1E ZNF90 CFP SBDS ATF3 DUSP2 NUDC SMAP2 NR4A2 PDE4D LGALS8 NFKB1 USP22 MAP1LC3B GABARAPL1 SPOCK2 CD7 EIF3E NME1 CYTIP PITPNA MT-ND3 PRPF6 TPT1 COX6A1 FNBP1 ITGB7 SPATS2L UQCRHL RPS4X YES1 HLA-B CTSW DUSP4 F2R RPL27 PAG1 SAT1 ICOS PTPRC XCL1 PHLDA2 EIF4E RPS19 CD40LG RPL8 EEF1A1 MT1E U2SURP IGFBP7 SPINK2 STRAP TMEM256 PSMA5 RPS8 GNLY NDUFB7 STAT5A NFKBIA LSP1 ZEB1 PDE4DIP EMB SH2D1A MT2A MXI1 ZNF292 UBB TNFSF4 CAST UQCRC2 SSBP1 TBCA ATG2A ITGAE RNF213 CLK1 PSMB5 B4GALT1 ITGA4 PBDC1 HMGB2 RPL22L1 ADGRE5 ATP5MF IRAG2 H3-3B SRSF2 TMEM147 SPTBN1 FAU SLC5A3 AKR1A1 PSMA7 APOE KLRC1 TSHZ2 MAT2A MGST3 WDR54 NAMPT GMFG MRPL13 HSP90AB1 CREBRF IL32 COTL1 STIP1 LAPTM5 ARL3 ATXN1 HSPA5 CLIC1 HSPE1 NAA50 APRT CYP4F2 BASP1 DDX18 BTF3 GNA15 TBC1D2B MAFB RPL18A MAL SAMSN1 RPSA HLA-DPA1 HDIP1 VEGFA ZBED4 TNFRSF12A RPL10A PFN1 PHTF2 CXCR4 CETN2 C1QBP RPS5 ENO1 IFITM3 NT5DC2 HCST EID1 PDE4B PSMC5 EIF4A1 TPST2 TOP1 HBS1L RPS23 SUMO4 SYNJ2 CD55 PPIG PCNX1 CARD19 BCL2A1 CD83 PDLIM7 CD6 RPS13 IRAK1 ZNF593 CACYBP RPL26 DUSP10 IKZF3 LSM5 NFIL3 RPL19 EMC6 GNG5 CXCR6 KITLG H2AC25 FOSB JMJD6 ARL5B BHLHE40 HSBP1 JMY GZMA CTSH KLRD1 DAPK2 CCDC167 BICDL1 UBE2S PIK3IP1 TCF25 ETS1 FLNA UQCRQ GOLGA8A IFT25 ZNRF1 H3-3A REEP5 PMAIP1 SERP1 SEM1 ANKRD28 ZNF683 CCT3 NDUFS8 UCP2 THBS1 ARL4C CTR9 NMB CTSA NPM1 WIPF1 SLC25A3 HSPD1 PLEK RPS3A GZMB CCT5 SKI SRGAP2C MRPL18 CCL20 RPS20 CKLF RPL9 N4BP1 BLOC1S1 PSMB7 ASXL2 RPL36 TBCB ARID5B BRI3 BLVRB IL7R PDLIM4 CD27 NUCKS1 RCN1 PSAP BCAP31 GLCCI1 HNRNPF EPC1 TNFRSF4 TUBB4B SAR1A CTSZ RAPGEF1 RORA DNAJB4 SERF2 PLSCR1 NCAM1 STING1 LAPTM4B RPL38 NUCB2 KLF6 GADD45B CTLA4 DNAJA1 MT1M ZFAND2A TIPARP RNF145 RBM3 IER5 TIMP2 ITGB1 GPR65 CSGALNACT1 DNPH1 SLC27A2 EMP3 FXYD5 KIAA0319L FRMD4B SQSTM1 CTSC IER2 G3BP2 NBEAL1 RBM38 TALDO1 PRDX3 EML4 PTGES3 SLC4A7 PLPP1 METTL26 IFI16 H3-5 APOBEC3G LSM4 CYTH1 CUTA FOXO1 ELOC MYO7A HSPH1 UBAC2 RHEB PNISR EIF1 FXYD2 DSTN CCL5 FDPS RPS9 SPTAN1 CCL4 CANX TIGIT CIAO2B SPAG9 HLA-DRB5 TXNIP PRELID1 BATF CYRIB NDUFV1 PPP2R5C JPT1 CERK MT-ND5 TAB2 ATOX1 CMTM6 AKAP13 TGIF1 COXFA4L3 AAK1 EPS15 PPIF NSD3 PRF1 LPIN2 CHMP2A RPL5 CD74 RUNX2 CCT8 NIT2 KLRB1 HLA-DQB1 IQGAP1 SMARCA2 CD63 ZEB2 RPS14 FOSL2 CLTA IER5L CEBPB PDCL3 PFDN2 SCAND1 RACK1 CCT6A PLAC8 REL HES4 LYST KRT81 HLA-E ECHS1 HSPA6 FYB1 SIK3 FKBP2 TGFBR3 IFNG AHI1 HTATIP2 MRPL51 DENND3 BCL2L11 YWHAB FKBP5 EIF5A IRF4 ANXA2 SNF8 RDH10 PCSK7 LGALS3 CSGALNACT2 JOSD1 NR3C1 CYC1 HIC1 CD151 RPL10 CCNI GADD45G PRDX1 EVI2B IQGAP2 AKR1B1 ANXA5 CD44 ERN1 CRTAM PSMD2 RUNX3 UBL5 BCLAF1 TSC22D3 PPP1R11 SLC38A2 ZNHIT1 LRRC8C HSPA1A TSPAN13 PSMB2 CTSB CXCL13 ECI2 TMX4 SRSF3 AGPAT5 POLR2L MORF4L2 SELENOK RPS21 GNB2 KRT86 BSG DYNLL1 HSPA9 PSENEN SNX3 CDC14A ASH1L HSPA1B TLR2 NSA2 ERRFI1 TNFRSF25 FKBP4 SRSF7 PELI1 CD37 SSB TES STAT5B RPL37A GALM SRM CXCL14 MAGOHB CNOT6L CLTC CDC42SE2 ISG15 HNRNPA2B1 RAB11FIP1 BTG2 LAG3 GLRX3 TNFSF14 EIF6 RPS24 FYN TNS3 TPM1 AP1S1 PHB1 HOPX MCAM PRDM1 ALOX5AP PYHIN1 LUZP1 PPP1R14B ARID4B CCT7 PDCD5 MAP1LC3A CAB39 LIF NAA38 TMSB10 RPS29 RPL35 PRMT1 ARF4 TYMP PRP4K AHR BANF1 EEF1E1 FAM50A RNF130 ARL6IP5 KIF5B RBCK1 TCP1 ARHGDIB GK ADGRG1 RNF19A TUBB APP LCP1 PABPC1 CST7 XRCC5 INPP5D YBX3 NDUFB9 TUBA1C COX5A SRGN C20orf204 GDE1 CCDC88C TRAT1 CD247 CCT4 DPP4 ANXA4 SSR3 NDUFAB1 RPS6 YPEL5 METRNL CNBP YIF1A RPL13A CHCHD10 YWHAE CSTB PLIN2 JUNB NTRK2 FLOT1 ACTR3 EPAS1 ACTG1 PHIP ROMO1 GOLGA4 JMJD1C CBR1 IL2RA KLF4 CYCS GNG2 PSMB9 LMO4 ATP5PF NKTR LTB SDF4 RPL27A CNIH4 PKM GLRX PIM3 HLA-DQA1 RAB27A NKAP H2AZ1 CD9 MFHAS1 ESD CHCHD2 DBI PSMB6 EIF5 AUTS2 FTH1 MT-ND2 CD48 STK17A UCHL3 JUN GSPT1 COX7C C12orf75 DUSP5 MXD4 ATP5MC1 MRPL52 S100A13 RPL22 SIPA1L1 DDX5 TFRC RPS4Y1 SUB1 PTMS TAF10 NBL1 CHLSN CD99 ANXA1 KRT18 MIS18BP1 PARD6G SAP18 RAC1 SLC16A3 IFRD1 ATP5PB ATP1B3 CIRBP KATNBL1 MAF H4C3 CALU SARAF SATB1 FOS NKG7 CEMIP2 CCT2 HLA-DRB1 PICALM RPLP0 CTNNB1 PON2 CD52 UBA52 FTL HLA-DPB1 POLR2I GNGT2 ARPC3 MGLL LDHB MARCKS RTN4 TMSB4X ACAP1 ATP5F1B CDK6 SP100 SF1 SYTL2 GLIPR1 HSPA8 PSME2 PTGER2 CD69 VBP1 FN1 TNFAIP3 SEC11A SLC20A1 BRD1 STAT1 PPP1R15A LAIR2 NPDC1 BBLN GSTP1 STK24 TMEM14C FURIN EEF1B2 CHST11 RHOH ACTB ETF1 HLA-DRA SH3KBP1 ARPC1B MRPL33 PDCD1 HNRNPK RPL32 DOK2 HSPA4 CSF1 GLIPR2 MPC2 HSPB1 SNAP47 PCBD1 ARID1B CBLB SMG1 RBPJ ARPC1A FMNL1 LMNA PHF14 RAB2A EEF2 MRPL14 CRIP1 S100A11

Column: mmc2.xls-Supplemental_Table_3-Gene
Caption: in activation-, function-, and exhaustion-associated gene expression among the three CAR8 groups (Figure 5A; **Table S1**)  Data S1. Tables S1–S5
Genes (828): HIC1 BCLAF1 NFU1 SEL1L3 CSNK1G1 RAB5A H4C3 KLRB1 NFKBIZ AHR NCF4 TUBB LRRC8C NDUFS5 CD4 WNK1 TNFSF14 STK10 PLAC8 EID1 PPP1R12A MT-CO2 PPP1R15A FOXO1 PHF10 FNDC3B FKBP2 ARL6IP5 GALNT2 CNIH1 GXYLT1 POLR2K PRAF2 MPC2 CEMIP2 KTN1 DYNC1H1 ZNF331 IQGAP1 CD3G CCL4 CD40LG CAST NINJ1 RBPJ MAGT1 IRF1 SUMO4 LTB AKIRIN2 H3-3B FBXO33 CREM CD5 JAML EEF2 ERGIC2 PRDX5 CSNK2A1 STARD7 CD9 SRSF3 ANXA1 GRK2 RBM3 GH1 MORF4L2 PNRC2 PYURF SAT1 CD27 CELF2 PCNA GPR108 TPST2 MAP4 ATP13A3 PLSCR1 ZFP36L1 SEPTIN6 FKBP4 RNF145 PABPC1 TACC1 IFNG CTSH EVI2B CDK6 WHRN WAC RPS6KA3 HSPE1 HAVCR2 METRNL CCL3L1 KLRC1 CREBZF LYST CHD1 CXCL13 HABP4 XCL1 DNPH1 COX7C PMAIP1 CORO1A EEIG2 PARVG FLT3LG CTNNB1 TUFM CCSER2 DOCK2 MT1E DDX18 RORA SSR2 HLA-DQA1 BLOC1S1 GPN1 LAG3 MT-ND4 KLHL6 SF3B5 INPP5D PKIA RDH10 SDHAF2 RABAC1 MARK3 HCST NELL2 HNRNPA2B1 SMC3 BHLHE40 PRDM1 ITGB7 SUN2 MRPL20 MCRIP1 PSME1 ZEB2 PPP2R5C CCNL1 RPS19BP1 HMGN3 SNRPG CTLA4 NMB NCDN BTN3A2 HERPUD1 CITED2 IL10RA BRWD1 CCDC28B FKBP5 XRCC5 MT-CYB C20orf204 LAIR2 HSPH1 MRPL34 SLC38A1 S100A6 TUBA1B TBL1X MSI2 DDT STING1 NR4A3 ITGAE IL2RA DUSP1 SEC11A BBLN RPS20 NCOR2 IQGAP2 GALNT3 LPGAT1 PHB1 CNBP ARL3 PPP1CC DUSP5 C17orf67 KDM5B ARHGEF7 ANP32A FYN SFXN1 PHTF2 CDC42SE1 FAS MIS18BP1 CDK12 STAT1 IER5L BACH2 CBL BASP1 CRELD2 HNRNPH1 MT-ND1 BAZ1B PSMA4 CHURC1 TBC1D4 KLF10 JMJD1C PECAM1 HOPX RGS1 PABPN1 RPL4 DUSP2 RAB27A TCF25 NLRC3 TAB2 C1orf52 HAX1 C1QBP RPL12 GORASP2 MKNK2 DUSP4 B2M TNFRSF4 CD83 TGFB1 TSC22D3 ADGRE5 UBAC2 PSMA7 ARF6 ZCCHC8 TOB1 CNPPD1 WDR54 MT-CO1 RHBDF2 CSF2 CFLAR PRCP SLC20A1 NR3C1 SPOCK2 KHDRBS1 STAG2 APEX1 SPEN RGS16 CD70 SARAF AHSA1 TNFAIP3 BIRC3 CTR9 KLF13 SRSF10 CUL3 SNX9 PRMT9 SKI ITGA4 SLC7A5 RNF167 PRRC2C REL GADD45G NAA50 TMSB4X STAT5A TPM1 CAPZB USF2 GLCCI1 DENND4A FKBP8 BCL2L11 SLC25A6 CPD RLIM TMSB10 HSPA1B UROS DOK2 SMCHD1 BCAS2 WDR1 YWHAH SMIM3 TOMM20 DYNLL1 PDE4DIP HLA-DRA IFI16 GTF2H5 CCDC50 ELOVL1 UBL5 KIF5B TNFRSF18 BCL2A1 CRTAM PSMB9 CTSW PYCARD RBBP5 TMEM245 GZMB TAF10 CD55 TRIM8 JAK3 ANP32E H1-4 ITGB1 NCK2 MT-CO3 LRPAP1 RFLNB ZDHHC7 TSPAN13 PBXIP1 HLA-F HDIP1 TNFRSF25 SMCO4 MALT1 NKTR LGALS3 SAP30 IDI1 CCDC91 SDF2L1 SIN3A HSPD1 SDF4 CALCOCO2 CD3D RAB8B SMAP2 SLC5A3 CSGALNACT2 NIBAN1 CHD9 OSM ADGRG1 ASH1L STK17B SERPINB1 CD6 PDCD1 PCNX1 RAP1B GNA13 NKG7 ITM2A MT-ATP6 GDE1 MED10 TSLIG1 ANKRD10 MRPL18 CTSD RALGAPA1 MAL RNMT OTULIN RPL23 GPI CREBRF COX17 YWHAQ SMG1 YWHAB COTL1 ZFP36 PSMD6 HLA-DRB5 MT2A FNBP1 ITGAX NFIL3 CACYBP PSME2 CCDC6 FKBP11 VDAC2 SIT1 SF3B2 SIPA1L1 HSP90AA1 SEPTIN11 ATP5PD CD247 ATF3 AUTS2 BTG1 TMX4 DERL1 RPSA GNAI2 NR4A1 SMARCC1 DDIT4 PRPF6 RXRA CD99 ANKRD28 SSBP1 EMP1 MORF4L1 HMGB2 SYNJ2 ACTN4 PTGER2 CD7 GPR35 NAXE NUCB2 MAST4 PRF1 COMMD6 PRPF40A BORCS5 CELF1 COPB1 GPRIN3 EPAS1 LAPTM5 HSPA8 C12orf75 RNASEH2C HSPA4 IFITM2 CD47 MFHAS1 MAP3K1 TRAF5 STK4 POLR1E JUN CST7 CCL5 SCX HERC1 SPG7 HIPK2 ARID1A NARF CTHRC1 ATP5PF IL16 SYTL2 CMIP PGLS GGNBP2 PDCD5 DCXR TGIF1 PRP4K GPX4 AHNAK SAMD3 PLPP1 PHPT1 DENND3 ZNRF1 TIPARP TCP1 UHRF2 GNLY SH3GLB1 NDUFB7 EMP3 FXYD2 HLA-DQB1 ZNF292 RALY CD74 ASXL2 CHST11 RPS27L PELI1 APMAP RPL13A NIPA2 CD38 CAP1 TNF HSPA1A QPCT IL7R KLF6 BAX NKAP ST3GAL1 FYB1 NRBP1 IER5 NUSAP1 EPC1 IKZF3 SQSTM1 ANKRD11 DNAJC7 FNIP1 EIF3A UBE2S LDLRAD4 CHORDC1 SPTAN1 BAG1 GNA15 SLC25A11 HLA-DPA1 PIK3IP1 SRGAP2C TPT1 JMY ATG2A XCL2 COMMD8 RBM8A PSTPIP1 SH2D2A CKS2 RGS10 ITM2C MBNL2 UQCC2 YY1 ERN1 SPINK2 LSM6 DNAJB1 IFITM1 LRBA RPL22 CD63 CHCHD10 CCDC88C CD52 ATXN1 CSF1 GSS ICE2 ISG15 WDR59 CHD4 MRPL13 ZFAND5 ALOX5AP MAP3K14 BLVRA AHI1 DDX21 ANKRD12 FTH1 ZNF282 GAPDH ARL4C CWC25 HLA-DRB1 SERP1 KPNB1 ZC3H12A TRAT1 SELENOM CCDC88B PHF20 GZMA C19orf25 GABARAPL1 COPB2 LRP10 NUCLEOLIN RIC8A RIF1 COX4I1 IRF4 TMEM50B PPHLN1 CD44 KRT86 EVL FNBP4 JMJD6 CKLF PPIA KIAA0319L TGOLN2 COXFA4L3 NFKBIA GZMH STIP1 REEP5 ARID1B CCNI CSNK1G3 SMIM19 PLAAT4 NBDY PPP1R7 HNRNPL PIK3R1 APOBEC3G DNAJA1 UPP1 EHBP1L1 UBB MXD4 RGL4 PDE4B CD300A NOP53 CCT3 TUBA4A MRPL33 ARHGAP9 CCDC12 B3GAT3 GADD45B CSDE1 CXCR6 USP14 CD109 IL32 SNRPD3 CXCR4 NUDC FLOT1 PHF6 MAF ACTB UBAP2L SELENOH SRSF11 GTF3A CLEC2B LPIN1 HES4 ZNF90 ETHE1 CEP85L NOL7 VSIR RPS15A FBRS CALR RNF138 ANTKMT NTRK2 PUM2 CKAP2 ARID3B DDX24 SH3KBP1 ATP6V0E1 NR4A2 TGFBR3 ANXA7 YBX1 NFE2L2 EIF2S2 GPR65 FTL LGALS8 LMO4 ATP2A2 CD81 SORL1 TEX30 TNS3 CCL4L2 AKAP13 CFL1 SSR4 NXT1 CCT4 PTGES3 FKBP1A BAZ2A PHF11 FAM76B CD8A YPEL5 ANAPC11 ANKRD13D DEDD2 HSP90AB1 ODC1 SYNGR1 ARID5B BRI3 ATP1B1 NDUFA3 GLIPR1 SIK3 ARL5B CLIC1 ETS1 ABLIM1 FDX1 ZBTB35 CCSAP DUSP10 MT-ND2 PHF20L1 SUB1 SH3BGRL3 LSP1 LZTS1 ATRAID NDUFS8 ATP2B1 SNAP47 MAGOHB TMEM167B NBL1 DDOST GLIPR2 DNAJC19 KIAA0232 DNAJC15 AKR1B1 JAZF1 PMF1 TNFSF4 NFKB1 SMARCA2 JOSD1 RAPGEF1 CYTH1 KRT7 MAP1LC3B FMNL1 TMEM59 G3BP2 PAG1 CCL3 TIMP1 IDS DLL1 PIM3 PLIN2 CSNK1A1 RPS2 ZNF706 LSM2 TRPS1 BRD2 PDE4A CAB39 SET ZNF683 KRT81 CTNNBIP1 GLTP PBX4 CTSB UBE2K UBE2L6 AGTRAP FOSB GLRX FAM177A1 N4BP1 RO60 CAPG MGAT4A MYO7A CCT6A HNRNPA1 TAMALIN FURIN DAPK2 CEP350 RHOH MAP2K3 CSTB HMGB1 SATB1 D2HGDH PPP1R2 PDCL3 NDUFA10 AP2M1 SELENOK TXN TXNDC15 CERK CYCS SOCS1 SERINC1 IVNS1ABP KANSL1 ORAI1 SP140 PHIP SP110 TAP2 LIF PRPF38A TMED10 PSMA2 CNOT6L GOLIM4 PARD6G PDE3B RBM19 KMT2A CCT8 CD8B BTG2 SYNE2 FSAF1 MRPL52 TUBB4B NSA2 USP48 CMTM6 CTSL CRIPT
